Paper: PMC12822963 (part 2 of 2)
Gene lists read by software from the paper's tables and supplementary files (Rummagene). Names were converted to human gene symbols, whatever the organism studied; row order is not kept.

Column: pone.0339296.s006.xlsx-Sheet_1-HIF1A
Genes (59): ACO2, AKAP1, ANXA1, ANXA2, ANXA5, ASS1, BAG3, BSG, CA2, CALR, CAPN2, CAT, CAV1, CD44, CD55, CKB, CLU, CPT1A, CTSK, DLD, DPYSL3, DSP, DUSP1, FLNA, GLS, GSTP1, HK2, HSP90B1, HSPA5, LGALS1, MST1, MUC1, NAMPT, NDRG1, NLRP3, NR4A1, P4HB, PCK2, PDHA1, PDP1, PINK1, PLOD2, PPARGC1A, PRDX6, SCD, SELENBP1, SLC12A2, SLC16A1, SLC2A3, SLC7A11, SPHK2, STOM, TGFB1, TGM2, TNF, UGDH, UGP2, VCAM1, VIM

Column: pone.0339296.s007.csv--node1; pone.0339296.s008.csv--node1
Genes (10): AKAP1, ASS1, CAPN2, CD55, CPT1A, HK2, NR4A1, PDP1, SLC7A11, STOM

Column: pone.0339296.s007.csv--node2
Genes (33): ATF4, BHLHE40, CEBPA, CEBPB, CREB1, CTCF, EP300, ERG, ESR1, ESRRA, FOS, FOSL2, FOXA1, FOXA2, GABPA, GATA1, GATA2, HOXB13, JUN, JUND, MAX, MYC, NR3C1, NRF1, RAD21, RUNX1, SPI1, STAG1, STAT3, TAL1, USF1, USF2, YY1

Column: pone.0339296.s011.xlsx-Sheet1-Limma_AND_RRA_AND_DExMA
Genes (269): A1CF, ABCA12, ABCB1, ABCG2, ACADS, ACOX1, ACSF2, ACVR1C, ADH1A, ADH1C, AHCYL2, AKAP19, AKR1B10, ALDOB, AMACR, ANO5, ANPEP, ANXA1, APOBEC3B, APOL1, APPL2, AQP8, AQP9, AREG, ARHGAP44, B4GALNT2, BEST2, BIRC3, BMP3, C1R, C1S, C2CD4B, C4BPA, C4BPB, CA1, CA2, CAPN13, CARD6, CASP5, CCDC3, CCL18, CCL2, CCL20, CD177, CD34, CD38, CD74, CD79A, CDH11, CDH3, CDHR1, CDKN2B, CFB, CFI, CHI3L1, CHP2, CKB, CLCN2, CLDN8, CMBL, CNTN3, COL1A1, COL3A1, COL4A1, CTSK, CWH43, CXCL1, CXCL11, CXCL13, CXCL2, CXCL9, CYP2B6, CYP4F12, CYTIP, DAPP1, DCN, DEFA5, DEFA6, DHRS11, DMBT1, DNAI4, DUOX2, DUOXA2, EDN2, EDN3, ENTPD5, EPHX2, ETFDH, EXPH5, FABP1, FAM151A, FAP, FCGR3A, FCRL5, FOS, FPR1, GALNT12, GBA3, GBP4, GBP5, GPR160, GPR183, GREM1, GUCA2A, GUCA2B, GZMK, HCAR3, HEPACAM2, HHLA2, HLA-DMA, HLA-DRB1, HLA-DRB5, HMGCS2, HPGD, HSD11B2, HSD17B2, HSD3B2, HSPB3, IDO1, IFI6, IFITM2, IGSF9, IL13RA2, IL1B, IL1RN, IL33, IL7R, ISX, ITLN2, KDELR3, KLK10, KLK12, KRT12, KYNU, LCN2, LDHD, LGALS2, LRRC19, LRRN2, LYZ, MAOA, MCOLN2, MEP1A, MEP1B, MGP, MMP1, MMP10, MMP12, MMP3, MMP7, MMP9, MNDA, MS4A12, MT1F, MT1M, MTMR11, MXRA5, MZB1, NAAA, NCF2, NHERF4, NOS2, NPY1R, NR1H4, OTOP2, P2RY1, PADI2, PAG1, PAQR5, PBLD, PCDH20, PCK1, PCSK1, PDCD4, PDE6A, PDK2, PECAM1, PHLPP2, PHYH, PI3, PIGZ, PIM2, PITX2, PKIB, PLA2G12B, PLAU, PLCD1, PLCE1, PLEK, PPARG, PPARGC1A, PPP2R3A, PROK2, PRR15, PTGDR, PTGS2, PTPRR, RAPGEFL1, REG1A, REG1B, REG3A, REG4, RGS1, RGS2, RGS5, RHOU, RUNDC3B, S100A12, S100A8, S100A9, S100P, SAA1, SAA2, SAMD9L, SATB2, SCIN, SCUBE2, SELE, SELENBP1, SELP, SERPINB3, SERPINB4, SERPINB5, SERPINB7, SGK2, SLAMF7, SLC16A1, SLC16A9, SLC17A4, SLC22A5, SLC26A2, SLC30A10, SLC35G1, SLC38A4, SLC39A5, SLC3A1, SLC4A4, SLC6A14, SLCO1B3, SMPDL3A, SOCS3, SPARCL1, SPINK4, SULT1A2, TCEA3, TCIM, TCN1, TDP2, TFF1, TGM2, TIMP1, TMEM37, TMT1A, TMT1B, TNIP3, TRIM22, TRPM6, TSPAN7, TUBAL3, UBD, UGT2A3, UGT2B11, VIL1, VIPR1, VNN1, VNN2, VSIG1, VWF, WSCD1
